Paper: PMC12421885
Gene lists read by software from the paper's tables and supplementary files (Rummagene). Names were converted to human gene symbols, whatever the organism studied; row order is not kept.

Column: mbio.01010-25-s0006.xlsx-table_hit_genes_FDR_cutoff_0_01-Unnamed_0
Genes (279): ACE2, ACSL4, ACTG1, ACTR10, ACTR2, ACVR1, AHR, ALG8, AMBRA1, ANKRD49, ANPEP, APAF1, ARFRP1, ARID1A, ARL1, ARPC4, ARRDC4, ASCC2, ASCC3, ATP2B1, ATP6AP1, ATP6AP2, ATP6V0B, ATP6V0C, ATP6V0D1, ATP6V1A, ATP6V1B2, ATP6V1C1, ATP6V1E1, ATP6V1G1, ATP6V1H, AXL, B2M, B3GALT6, B3GAT3, B4GALT7, BAX, BCL9L, BMPR1A, C19orf25, CANT1, CASP9, CCDC22, CCZ1, CCZ1B, CD81, CDHR3, CDX2, CHD7, CLDN1, CMAS, CMIP, COG1, COG2, COG3, COG4, COG5, COG8, COMMD2, COMMD3, COMMD4, CSDE1, CSK, CSNK1A1, CSNK2B, CTDNEP1, CTSL, CYCS, DCPS, DDA1, DDX55, DERL2, DHX36, DIPK2A, DOHH, DOLPP1, DPH3, DPH6, DPM1, DPM3, EGLN1, EIF4A1, ELAVL1, ELOB, EMC1, EMC2, EMC3, EMC4, EMC6, EMC7, EMC8, EP300, EWSR1, EXT1, EXT2, EXTL3, FAM20B, FASN, FBXO11, FDXR, FIG4, FIP1L1, FKBPL, FLAD1, FLCN, FOXP4, FURIN, GDI2, GIT1, GMPPB, GNE, GNPTAB, GPAA1, GPHRA, GPHRB, HDLBP, HIRA, HM13, HMGCS1, HS2ST1, HS6ST1, HSCB, HSPA13, IPMK, ITGAV, ITGB1, ITGB6, KAT7, KCTD5, KDM6A, KEAP1, KLF16, KLF5, KMT2A, KTI12, LYSET, M6PR, MAGT1, MAP2K1, MATR3, MBTPS1, MED12, MED15, MED22, MED23, MED24, MED6, MFSD12, MFSD6, MGAT1, MIPEP, MMGT1, MPDU1, MPI, MVD, MVK, MYADM, NBAS, NCKAP1, NDST1, NF2, NPC1, NRIP1, OCLN, OSTC, PA2G4, PCYT2, PDAP1, PDGFRA, PDS5B, PIGO, PIK3C3, PIK3R4, PLAAT3, PMM2, PNPT1, PPIA, PRKCSH, PTAR1, PTDSS1, PTPN12, RAB6A, RAB7A, RFK, RGP1, RMC1, RNASEK, RPL32, RPLP2, RPN2, RPP21, RRAGA, RTCB, SAR1A, SCAP, SEC61B, SEC62, SEC63, SEL1L, SETD3, SGMS1, SIRT6, SLC35A1, SLC35A2, SLC35B2, SLC39A9, SMARCB1, SND1, SNRNP40, SNX27, SOD2, SP1, SPCS1, SPCS2, SPCS3, SPEN, SPHK2, SPNS1, SPOP, SPOUT1, SPPL3, SREBF2, SRRD, SSR1, SSR2, SSR3, SSR4, ST3GAL4, ST6GAL1, STT3A, STT3B, SYS1, SYVN1, TADA1, TAF1B, TAF6L, TAOK1, TBC1D20, TECR, TEX261, TM9SF2, TM9SF3, TMED2, TMEM106B, TMEM165, TMEM41B, TOE1, TOM1, TP53, TPT1, TRAM1, TRIM26, UBE2F, UBE2G2, UBE2J1, UGDH, UGP2, UNC50, USE1, UVRAG, VAC14, VHL, VMA21, VMP1, VPS16, VPS18, VPS29, VPS33A, VPS35, VPS39, VPS41, VPS52, VRK1, WDR12, WDR18, WDR7, WDR73, XPO5, XYLT2
